Gene lists read by software from the paper's tables and supplementary files (Rummagene). Names were converted to human gene symbols, whatever the organism studied; row order is not kept.

Genes (10): GNPTAB CTSH CTSB CTSS ATP5F1E GCKR SLC2A9 SLC15A3 JMJD1C TPCN2
Column: Table_2.CSV--MAPPED_GENE

Paper: PMC11188310
